Paper: PMC4231100
Gene lists read by software from the paper's tables and supplementary files (Rummagene). Names were converted to human gene symbols, whatever the organism studied; row order is not kept.

Column: pone.0112784.pdf-2-Gene_Name
Genes (5): ACTB ADRA1A ADRA1B ADRA1D GAPDH
